Gene lists read by software from the paper's tables and supplementary files (Rummagene). Names were converted to human gene symbols, whatever the organism studied; row order is not kept.

Genes (5): NOS3, PRKG1, PIEZO2, CALM3, TRPV4
Column: mmc1.docx-0-Genes

Paper: PMC12296549
